Paper: PMC12611971
Gene lists read by software from the paper's tables and supplementary files (Rummagene). Names were converted to human gene symbols, whatever the organism studied; row order is not kept.

Column: Supplementaryfile1.docx-1-Gene_Symbol
Genes (9): ALB CYP27A1 CYP3A4 CYP7B1 KRT18 KRT19 SDHA TBP UBC
